Gene lists read by software from the paper's tables and supplementary files (Rummagene). Names were converted to human gene symbols, whatever the organism studied; row order is not kept.

Genes (1339): AARS1 ABCC1 ABCF1 ABCF2 ABI3 ABL1 ABRACL ABT1 ACADM ACAT1 ACAT2 ACBD3 ACIN1 ACLY ACOX1 ACSL5 ACTA2 ACTB ACTG1 ACTL6A ACTN4 ACTR8 ADAR ADD1 ADGRE5 ADGRG5 ADIPOR1 ADPGK AFF1 AFG3L2 AGAP2 AGGF1 AGO1 AGPAT3 AGTPBP1 AK2 AKAP13 AKNA AKR1A1 ALDH18A1 ALDOA ALOX5 AMFR ANAPC1 ANAPC2 ANGPTL6 ANKHD1 ANKLE2 ANKRD37 ANO6 ANP32E ANXA6 AP1B1 AP2A1 AP2B1 AP2M1 AP3D1 AP3M2 APBA3 APEH APEX1 API5 APOBEC3B APOBEC3G ARCN1 ARFGEF2 ARFIP2 ARHGAP18 ARHGAP45 ARHGEF2 ARHGEF7 ARID1B ARL6IP4 ARPC1A ARPC1B ARPC2 ARPC4 ASCC2 ASCC3 ATAD2 ATF4 ATF5 ATG4B ATP1A1 ATP2A2 ATP2A3 ATP5F1A ATP5F1B ATP5IF1 ATP5MK ATP5PF ATP6V0A2 ATP6V0E1 ATXN2L AUP1 B2M B4GALT1 BAP1 BASP1 BAX BAZ1A BAZ1B BCAT1 BCKDHA BCL2L2-PABPN1 BICD2 BID BIVM-ERCC5 BLK BLNK BLTP2 BMS1 BOP1 BPNT2 BPTF BRD2 BRI3 BSG BTAF1 BTN3A2 BUB1 BUB1B BUB3 C11orf58 C18orf21 C18orf32 C1QBP C20orf204 C5orf34 C6orf62 C8orf76 CALM2 CALM3 CAMLG CAMSAP1 CAMTA2 CAND1 CAP1 CAPG CAPN1 CAPRIN1 CARD11 CARNMT1 CASP8AP2 CAT CBX3 CCDC137 CCDC142 CCDC28B CCDC34 CCDC69 CCDC85B CCM2 CCNB1 CCND2 CCNF CCNG2 CCNI CCT3 CCT4 CCT7 CCT8 CCZ1 CCZ1B CD19 CD22 CD27 CD2AP CD300A CD37 CD44 CD48 CD55 CD58 CD74 CD82 CDC20 CDC6 CDC7 CDK2 CDK7 CDK9 CDKAL1 CDS2 CELF2 CENPE CENPF CENPO CENPU CEP55 CEPT1 CETN3 CFAP20 CFAP298-TCP10L CFB CFLAR CHCHD3 CHD1L CHD2 CHD3 CHD4 CHEK1 CHI3L2 CHMP2B CHMP4A CHURC1-FNTB CIP2A CIRBP CKAP2 CKAP5 CLIC1 CLIP2 CLK3 CLPX CLSTN1 CLTA CLTC CLUH CMAS CNBP CNDP2 CNN2 CNN3 CNOT1 CNOT3 CNOT7 CNTRL COASY COMMD1 COPA COPB1 COPB2 COPS5 COPS9 CORO1A CPNE1 CPOX CR2 CREBBP CRYBG1 CRYZ CS CSDE1 CSE1L CSF2RB CSK CSNK1E CSNK2A1 CSTB CTDSPL2 CTNNA1 CTNNB1 CTSH CTSS CUEDC2 CUL4A CXXC1 CYSTM1 CYTH1 CYTIP DAXX DBNDD1 DBNL DCAF10 DCAF15 DCAF6 DCP1B DCPH1 DDOST DDX1 DDX27 DDX39A DDX39B DDX5 DDX50 DDX52 DDX54 DDX56 DEK DELE1 DEMA1 DENND11 DENND2D DENND5A DERL2 DGCR6 DHX15 DHX30 DHX37 DHX58 DIP2B DIS3 DIS3L2 DLGAP5 DNAJB11 DNAJC1 DNAJC11 DNAJC2 DNAJC21 DNAJC5 DNASE1L3 DNMT1 DOCK10 DOCK2 DOK1 DOT1L DPP3 DRAM2 DRG1 DST DTYMK DUS1L DUSP12 DYNC1H1 DYNLL1 EBF1 EBI3 ECD ECH1 ECI2 ECPAS EDC4 EDEM1 EDEM2 EEA1 EEF1A1 EEF2 EFTUD2 EHD1 EHD4 EI24 EIF2A EIF2AK1 EIF2AK2 EIF2B1 EIF2D EIF2S1 EIF3A EIF3C EIF3CL EIF3D EIF3F EIF3K EIF4A1 EIF4A2 EIF4A3 EIF4B EIF4ENIF1 EIF4G1 EIF4G2 EIF5B EIPR1 ELOC ELP2 ELP3 ELP4 EMC9 ENO1 ENO2 ENSA ENTPD1 EP300 EPB41L2 EPRS1 EPS15 ERAL1 ERAP1 ERAP2 ERG28 ESD ESF1 ETAA1 ETF1 ETFB ETFDH ETS1 EVL EWSR1 EXOC3 EXOC4 EXOSC5 EXOSC7 EZR F13A1 FADS2 FAM107B FAM120A FAM193A FANCI FARSA FASN FASTKD1 FBL FBXO6 FBXW11 FCGR2B FCMR FCRLA FDFT1 FERMT3 FGR FH FIBP FKBP4 FKBP5 FLCN FLNB FNBP1 FNBP4 FNDC3A FOXK2 FOXM1 FRMD8 FUBP1 FUBP3 FUCA1 FUS FXR1 GALE GALK1 GALNT1 GALNT10 GAPDH GART GATAD2B GATB GBF1 GBP2 GCDH GCN1 GEMIN5 GFPT1 GGA1 GHITM GIMAP1-GIMAP5 GLG1 GLRX GLRX3 GLS GLUL GLYR1 GM2A GNB2 GNL1 GNL2 GNL3 GORASP2 GOT2 GPBP1 GPD2 GPI GPR137B GPR180 GPS1 GRINA GRK2 GRK6 GSDME GSE1 GSK3A GSPT1 GSTP1 GTF2E2 GTF2I GTF3C6 GTPBP1 GUCY1B1 GUSB GYS1 H3-3A H3-3B HADH HADHA HADHB HARS2 HAUS1 HCK HCLS1 HDAC1 HDAC2 HDGF HDGFL2 HDHD5 HDLBP HEATR6 HEBP2 HELZ2 HERC1 HERC5 HIF1A HINT1 HIPK2 HJURP HK1 HK2 HLA-A HLA-B HLA-C HLA-DMA HLA-DPA1 HLA-DPB1 HLA-DQA1 HLA-DQA2 HLA-DQB1 HLA-DQB2 HLA-DRA HLA-DRB1 HLA-DRB5 HLA-E HLA-F HMCES HMGCR HMGN1 HMMR HMSD HNRNPA2B1 HNRNPAB HNRNPC HNRNPD HNRNPH1 HNRNPK HNRNPM HNRNPU HNRNPUL1 HSD17B12 HSP90AA1 HSP90AB1 HSP90B1 HSPA4 HSPA5 HSPA8 HSPA9 HSPD1 HSPH1 HTT HVCN1 HYOU1 IAH1 IARS1 IARS2 IBTK ICAM3 ICMT IFI16 IFI44 IFI44L IFITM2 IFITM3 IGF2R IGFLR1 IGSF8 IL4I1 ILF3 IMMT IMPDH2 INPP5B INPPL1 INSR INTS1 INTS10 INTS4 INTS9 IPO5 IPO8 IQCB1 IQGAP1 IRF9 ISG20 ISOC2 ITGAL ITGB7 ITPR3 JAK1 JMJD6 JTB KCTD10 KDELR1 KDELR2 KDM1A KDM3A KDM4B KHDRBS1 KHSRP KIF15 KIF18B KIF20A KIF22 KIF23 KIF2A KLHDC10 KLHDC3 KLHL18 KLHL5 KLHL6 KLK1 KMT2B KMT2E KPNA6 KPNB1 KYNU LACTB2 LAMC1 LAMP1 LAMTOR5 LAPTM5 LASP1 LCK LCP1 LCP2 LDAF1 LDHA LDHB LENG8 LEO1 LGALS9 LIG1 LILRB1 LIMD2 LIMK1 LIN7A LIPA LITAF LMAN2 LMF2 LMNA LMNB1 LNPEP LOC127814297 LONP1 LPCAT1 LPXN LRP10 LRPPRC LRRC41 LRRD1 LRRFIP1 LSM14B LUC7L3 LY75 LY75-CD302 LYRM4 LYSMD1 MACF1 MACROH2A1 MAFK MAN2B1 MAP3K11 MAP3K3 MAP4 MAPKAP1 MARCHF6 MARCHF9 MAT2B MATR3 MBNL1 MCCC1 MCM2 MCM3 MCM3AP MCM4 MCM5 MCM7 MCM8 MCMBP MCOLN2 MCUR1 MED13 MED16 MED17 MED22 MED25 MEF2D METAP2 METTL13 METTL5 MFNG MGMT MICA MICAL1 MIIP MITD1 MKI67 MKNK2 MKRN1 MLLT6 MOB3A MOV10 MPG MPHOSPH10 MPHOSPH8 MPHOSPH9 MRE11 MS4A1 MSH2 MSH6 MT2A MTA2 MTDH MTERF4 MTF2 MTHFD1 MTO1 MTRF1 MVP MX1 MX2 MYBL2 MYCBP2 MYH9 MYL6 MYO1G MYO9B MZB1 MZT2A NAA50 NANS NAP1L1 NARS1 NASP NBPF1 NBPF12 NBPF14 NBPF19 NBPF20 NBPF26 NBPF9 NCAPD2 NCAPH2 NCF1 NCKAP1L NCKIPSD NCOA3 NCOA4 NDUFA10 NDUFAB1 NDUFB1 NDUFB10 NDUFB2 NDUFB8 NDUFB9 NDUFS3 NDUFV1 NDUFV3 NEK2 NEK6 NELFCD NELFE NF2 NFE2L1 NFKB1 NFKB2 NFKBIA NFKBIE NFRKB NFYA NGLY1 NIBAN1 NIN NIPA2 NIPBL NLRP2 NME1 NME1-NME2 NME2 NME4 NMI NMNAT1 NMRAL1 NMT1 NOB1 NOL11 NOLC1 NOP2 NOP56 NOP58 NPEPPS NPM1 NRDC NSA2 NSD2 NSUN2 NSUN4 NT5C3B NT5DC2 NTPCR NUB1 NUCLEOLIN NUDCD1 NUDT2 NUF2 NUMA1 NUMB NUP210 NUP42 NUP85 NUP88 OAS1 OAS2 ODC1 ODF2 OGA OGDH OPA1 OS9 OXA1L P3H1 P4HB PABPC1 PABPC4 PACS1 PAICS PANK2 PANK3 PARD3 PARD6G PARP1 PARP14 PARP4 PARP9 PASK PATL1 PAX5 PCBP2 PCCA PCCB PCIF1 PCM1 PDAP1 PDCD11 PDCD4 PDCD6IP PDIA6 PDLIM1 PDS5A PEX6 PFDN4 PFDN5 PFKL PFKP PGAM5 PGAP6 PGD PGM1 PHB1 PHF3 PHF5A PHGDH PHPT1 PHTF1 PIGR PIK3AP1 PIK3CD PIK3R6 PIP5K1A PIP5K1C PJA2 PKM PKN1 PLA2G4A PLAAT2 PLAGL2 PLCG2 PLEKHM2 PLIN3 PLXNB2 PMPCB PMVK PNN PNO1 PNP POC5 POLDIP3 POLE POLR1B POLR1D POLR2A POLR2B POLR2E POLR3C POM121C POP5 POR PPAN PPCDC PPIA PPID PPIE PPM1F PPP1CA PPP1R18 PPP1R21 PPP1R7 PPP1R9B PPP2R1A PPP2R5E PPWD1 PRDX1 PRDX2 PRDX3 PRELID1 PREP PREPL PREX1 PRKCB PRKCD PRKCSH PRKDC PRMT1 PRPF39 PRPF6 PRPF8 PRR11 PRR18 PRRC1 PRRC2A PRRC2C PSAP PSEN1 PSIP1 PSMA2 PSMB4 PSMB5 PSMB7 PSMB8 PSMC2 PSMC5 PSMD1 PSMD2 PSMD4 PSMD7 PSME1 PSME2 PTBP1 PTGES2 PTK2B PTMA PTPN11 PTPN2 PTPN6 PUM2 PUM3 PYCR1 QARS1 QRICH1 R3HDM1 R3HDM4 RAB11A RAB5B RABEP1 RABGAP1L RAC2 RACGAP1 RACK1 RAD21 RAD23B RAD50 RAD54B RALB RAN RANBP1 RANGRF RARS1 RARS2 RB1 RBCK1 RBL2 RBM14-RBM4 RBM17 RBM4 RBM8A RCN1 RECQL RELT RERE RFC2 RFC3 RFTN1 RFXANK RGS19 RIC8A RIF1 RNASEK RNF10 RNF114 RNF19A RNF20 RNF213 RNF25 RNF40 RNH1 RNPEP RNPS1 RPAIN RPN2 RPS10-NUDT3 RRAGC RTCB RUBCN RUVBL2 RXYLT1 S100A11 SAE1 SAFB SAMD10 SAMSN1 SARAF SARS1 SBF1 SCARB1 SCD SCIMP SCRIB SDF4 SDHA SDHB SEC13 SEC23B SEC24C SEC24D SEC62 SEL1L3 SELENOF SELENOT SELL SEMA4A SEMA4D SEMA7A SEPHS1 SEPTIN2 SEPTIN9 SERF2 SERP1 SERPINB1 SERPINB10 SERPINB8 SESN2 SET SETD1A SF1 SF3A1 SF3B1 SF3B2 SF3B3 SFSWAP SH2B3 SH2D2A SH3BP2 SHMT2 SHOC2 SIPA1 SIPA1L1 SIPA1L3 SIT1 SKA2 SKAP1 SKIC3 SLAMF1 SLAMF7 SLC17A5 SLC1A5 SLC25A3 SLC25A32 SLC25A39 SLC29A1 SLC38A2 SLC39A8 SLC44A1 SLC4A2 SLC71A2 SLC75A1 SLC7A1 SLFN5 SLTM SMAD3 SMAP1 SMARCA5 SMARCB1 SMARCC1 SMARCD1 SMARCD2 SMARCE1 SMC3 SMC5 SMDT1 SMG1 SMG5 SMIM30 SMNDC1 SND1 SNRNP200 SNRPB SNRPD3 SNX17 SNX25 SNX4 SNX8 SON SORL1 SP100 SP110 SP140 SPATA20 SPATC1L SPECC1L SPTAN1 SPTBN1 SQOR SRA1 SRD5A3 SREBF2 SRM SRP14 SRP72 SRPK2 SRRT SRSF3 SRSF5 SRSF7 SSB SSBP1 SSR1 SSR2 SSRP1 ST13 ST6GALNAC4 STAG1 STAT2 STAU1 STING1 STIP1 STK10 STK24 STK38 STK38L STK40 STMN1 STMP1 STRBP STT3A STX7 STYXL1 SUGP2 SUMF2 SUPT16H SUPT5H SUPT7L SWAP70 SYF2 SYMPK SYNCRIP SYNE2 SYNE3 SYNGR1 SYNGR2 SYTL3 SYVN1 TAB1 TACC1 TAF10 TAF2 TAGLN2 TAOK3 TAP1 TAPBPL TARDBP TARS1 TAX1BP1 TBC1D3C TBC1D4 TBC1D5 TCERG1 TCOF1 TDRD3 TEC TEFM TENT2 TENT4A TEP1 TES TEX10 TFG TFIP11 TFRC TGFB1 TGFBRAP1 TGIF2-RAB5IF TGM5 THOC3 THRAP3 TIMELESS TIMM22 TJP2 TKT TLN1 TMA16 TMED9 TMEM106A TMEM131L TMEM156 TMEM248 TMEM39B TMF1 TNFAIP1 TNFRSF8 TNIP1 TNIP2 TNPO1 TOMM34 TONSL TOP1 TOP2A TOP2B TOPBP1 TOX2 TPM3 TPM4 TPR TPT1 TPX2 TRA2B TRABD TRAF3 TRAF7 TRAM1 TRAP1 TRAPPC1 TRAPPC2L TRIM28 TRIM6-TRIM34 TRIP12 TRIP6 TSG101 TSLIG2 TSLIG3B TSR1 TTC17 TTC27 TTC32 TTC7A TTF1 TUBA1B TUBG2 TUBGCP2 TXN2 TXNL1 TYMP U2SURP UAP1L1 UBA2 UBA3 UBC UBE2D3 UBE2J1 UBE3C UBL5 UBL7 UBP1 UBQLN1 UBR5 UBTF UCKL1 UCP2 UGT2B17 UHRF2 UMAD1 UMPS UPF2 UQCRB UQCRC1 UQCRC2 URB2 USO1 USP1 USP15 USP18 USP22 USP36 USP4 USP7 USP8 UTP18 VARS2 VCP VDAC1 VEGFB VIM VIRMA VPS11 VPS13C VPS26A VPS35 VPS51 VPS72 VRK2 WAC WARS1 WASF2 WASHC1 WASHC2C WASHC4 WASHC5 WBP2 WDFY1 WDFY4 WDHD1 WDR1 WDR18 WDR33 WDR36 WDR4 WDR76 WDR91 WHAMM XAB2 XPO1 XPO4 XPO6 XRCC3 XRCC5 XRCC6 YARS1 YBEY YBX3 YME1L1 YTHDF3 YWHAB YWHAE YWHAZ ZC3H7A ZC3H7B ZC3HAV1 ZFAND2A ZFAT ZFYVE26 ZHX1-C8orf76 ZNF326 ZNF384 ZNF598 ZNF672
Column: supp_071654.119_Supplemental_File_S4.xlsx-GeneBestcircRNABestcircQTL-Best_ecircRNA_defined_for_1359_genes_based_on_the_association_statistics; supp_071654.119_Supplemental_File_S4.xlsx-GeneAllcircRNABestcircQTL-Unnamed_0
Caption: Supplemental Material

Genes (1338): AARS1 ABCC1 ABCF1 ABCF2 ABI3 ABL1 ABRACL ABT1 ACADM ACAT1 ACAT2 ACBD3 ACIN1 ACLY ACOX1 ACSL5 ACTA2 ACTB ACTG1 ACTL6A ACTN4 ACTR8 ADAR ADD1 ADGRE5 ADGRG5 ADIPOR1 ADPGK AFF1 AFG3L2 AGAP2 AGGF1 AGO1 AGPAT3 AGTPBP1 AK2 AKAP13 AKNA AKR1A1 ALDH18A1 ALDOA ALOX5 AMFR ANAPC1 ANAPC2 ANGPTL6 ANKHD1 ANKLE2 ANKRD37 ANO6 ANP32E ANXA6 AP1B1 AP2A1 AP2B1 AP2M1 AP3D1 AP3M2 APBA3 APEH APEX1 API5 APOBEC3B APOBEC3G ARCN1 ARFGEF2 ARFIP2 ARHGAP18 ARHGAP45 ARHGEF2 ARHGEF7 ARID1B ARL6IP4 ARPC1A ARPC1B ARPC2 ARPC4 ASCC2 ASCC3 ATAD2 ATF4 ATF5 ATG4B ATP1A1 ATP2A2 ATP2A3 ATP5F1A ATP5F1B ATP5IF1 ATP5MK ATP5PF ATP6V0A2 ATP6V0E1 ATXN2L AUP1 B2M B4GALT1 BAP1 BASP1 BAX BAZ1A BAZ1B BCAT1 BCKDHA BCL2L2-PABPN1 BICD2 BID BIVM-ERCC5 BLK BLNK BLTP2 BMS1 BOP1 BPNT2 BPTF BRD2 BRI3 BSG BTAF1 BTN3A2 BUB1 BUB1B BUB3 C11orf58 C18orf21 C18orf32 C1QBP C20orf204 C5orf34 C6orf62 C8orf76 CALM2 CALM3 CAMLG CAMSAP1 CAMTA2 CAND1 CAP1 CAPG CAPN1 CAPRIN1 CARD11 CARNMT1 CASP8AP2 CAT CBX3 CCDC137 CCDC142 CCDC28B CCDC34 CCDC69 CCDC85B CCM2 CCNB1 CCND2 CCNF CCNG2 CCNI CCT3 CCT4 CCT7 CCT8 CCZ1 CCZ1B CD19 CD22 CD27 CD2AP CD300A CD37 CD44 CD48 CD55 CD58 CD74 CD82 CDC20 CDC6 CDC7 CDK2 CDK7 CDK9 CDKAL1 CDS2 CELF2 CENPE CENPF CENPO CENPU CEP55 CEPT1 CETN3 CFAP20 CFAP298-TCP10L CFLAR CHCHD3 CHD1L CHD2 CHD3 CHD4 CHEK1 CHI3L2 CHMP2B CHMP4A CHURC1-FNTB CIP2A CIRBP CKAP2 CKAP5 CLIC1 CLIP2 CLK3 CLPX CLSTN1 CLTA CLTC CLUH CMAS CNBP CNDP2 CNN2 CNN3 CNOT1 CNOT3 CNOT7 CNTRL COASY COMMD1 COPA COPB1 COPB2 COPS5 COPS9 CORO1A CPNE1 CPOX CR2 CREBBP CRYBG1 CRYZ CS CSDE1 CSE1L CSF2RB CSK CSNK1E CSNK2A1 CSTB CTDSPL2 CTNNA1 CTNNB1 CTSH CTSS CUEDC2 CUL4A CXXC1 CYSTM1 CYTH1 CYTIP DAXX DBNDD1 DBNL DCAF10 DCAF15 DCAF6 DCP1B DCPH1 DDOST DDX1 DDX27 DDX39A DDX39B DDX5 DDX50 DDX52 DDX54 DDX56 DEK DELE1 DEMA1 DENND11 DENND2D DENND5A DERL2 DGCR6 DHX15 DHX30 DHX37 DHX58 DIP2B DIS3 DIS3L2 DLGAP5 DNAJB11 DNAJC1 DNAJC11 DNAJC2 DNAJC21 DNAJC5 DNASE1L3 DNMT1 DOCK10 DOCK2 DOK1 DOT1L DPP3 DRAM2 DRG1 DST DTYMK DUS1L DUSP12 DYNC1H1 DYNLL1 EBF1 EBI3 ECD ECH1 ECI2 ECPAS EDC4 EDEM1 EDEM2 EEA1 EEF1A1 EEF2 EFTUD2 EHD1 EHD4 EI24 EIF2A EIF2AK1 EIF2AK2 EIF2B1 EIF2D EIF2S1 EIF3A EIF3C EIF3CL EIF3D EIF3F EIF3K EIF4A1 EIF4A2 EIF4A3 EIF4B EIF4ENIF1 EIF4G1 EIF4G2 EIF5B EIPR1 ELOC ELP2 ELP3 ELP4 EMC9 ENO1 ENO2 ENSA ENTPD1 EP300 EPB41L2 EPRS1 EPS15 ERAL1 ERAP1 ERAP2 ERG28 ESD ESF1 ETAA1 ETF1 ETFB ETFDH ETS1 EVL EWSR1 EXOC3 EXOC4 EXOSC5 EXOSC7 EZR F13A1 FADS2 FAM107B FAM120A FAM193A FANCI FARSA FASN FASTKD1 FBL FBXO6 FBXW11 FCGR2B FCMR FCRLA FDFT1 FERMT3 FGR FH FIBP FKBP4 FKBP5 FLCN FLNB FNBP1 FNBP4 FNDC3A FOXK2 FOXM1 FRMD8 FUBP1 FUBP3 FUCA1 FUS FXR1 GALE GALK1 GALNT1 GALNT10 GAPDH GART GATAD2B GATB GBF1 GBP2 GCDH GCN1 GEMIN5 GFPT1 GGA1 GHITM GIMAP1-GIMAP5 GLG1 GLRX GLRX3 GLS GLUL GLYR1 GM2A GNB2 GNL1 GNL2 GNL3 GORASP2 GOT2 GPBP1 GPD2 GPI GPR137B GPR180 GPS1 GRINA GRK2 GRK6 GSDME GSE1 GSK3A GSPT1 GSTP1 GTF2E2 GTF2I GTF3C6 GTPBP1 GUCY1B1 GUSB GYS1 H3-3A H3-3B HADH HADHA HADHB HARS2 HAUS1 HCK HCLS1 HDAC1 HDAC2 HDGF HDGFL2 HDHD5 HDLBP HEATR6 HEBP2 HELZ2 HERC1 HERC5 HIF1A HINT1 HIPK2 HJURP HK1 HK2 HLA-A HLA-B HLA-C HLA-DMA HLA-DPA1 HLA-DPB1 HLA-DQA1 HLA-DQA2 HLA-DQB1 HLA-DQB2 HLA-DRA HLA-DRB1 HLA-DRB5 HLA-E HLA-F HMCES HMGCR HMGN1 HMMR HMSD HNRNPA2B1 HNRNPAB HNRNPC HNRNPD HNRNPH1 HNRNPK HNRNPM HNRNPU HNRNPUL1 HSD17B12 HSP90AA1 HSP90AB1 HSP90B1 HSPA4 HSPA5 HSPA8 HSPA9 HSPD1 HSPH1 HTT HVCN1 HYOU1 IAH1 IARS1 IARS2 IBTK ICAM3 ICMT IFI16 IFI44 IFI44L IFITM2 IFITM3 IGF2R IGFLR1 IGSF8 IL4I1 ILF3 IMMT IMPDH2 INPP5B INPPL1 INSR INTS1 INTS10 INTS4 INTS9 IPO5 IPO8 IQCB1 IQGAP1 IRF9 ISG20 ISOC2 ITGAL ITGB7 ITPR3 JAK1 JMJD6 JTB KCTD10 KDELR1 KDELR2 KDM1A KDM3A KDM4B KHDRBS1 KHSRP KIF15 KIF18B KIF20A KIF22 KIF23 KIF2A KLHDC10 KLHDC3 KLHL18 KLHL5 KLHL6 KLK1 KMT2B KMT2E KPNA6 KPNB1 KYNU LACTB2 LAMC1 LAMP1 LAMTOR5 LAPTM5 LASP1 LCK LCP1 LCP2 LDAF1 LDHA LDHB LENG8 LEO1 LGALS9 LIG1 LILRB1 LIMD2 LIMK1 LIN7A LIPA LITAF LMAN2 LMF2 LMNA LMNB1 LNPEP LOC127814297 LONP1 LPCAT1 LPXN LRP10 LRPPRC LRRC41 LRRD1 LRRFIP1 LSM14B LUC7L3 LY75 LY75-CD302 LYRM4 LYSMD1 MACF1 MACROH2A1 MAFK MAN2B1 MAP3K11 MAP3K3 MAP4 MAPKAP1 MARCHF6 MARCHF9 MAT2B MATR3 MBNL1 MCCC1 MCM2 MCM3 MCM3AP MCM4 MCM5 MCM7 MCM8 MCMBP MCOLN2 MCUR1 MED13 MED16 MED17 MED22 MED25 MEF2D METAP2 METTL13 METTL5 MFNG MGMT MICA MICAL1 MIIP MITD1 MKI67 MKNK2 MKRN1 MLLT6 MOB3A MOV10 MPG MPHOSPH10 MPHOSPH8 MPHOSPH9 MRE11 MS4A1 MSH2 MSH6 MT2A MTA2 MTDH MTERF4 MTF2 MTHFD1 MTO1 MTRF1 MVP MX1 MX2 MYBL2 MYCBP2 MYH9 MYL6 MYO1G MYO9B MZB1 MZT2A NAA50 NANS NAP1L1 NARS1 NASP NBPF1 NBPF12 NBPF14 NBPF19 NBPF20 NBPF26 NBPF9 NCAPD2 NCAPH2 NCF1 NCKAP1L NCKIPSD NCOA3 NCOA4 NDUFA10 NDUFAB1 NDUFB1 NDUFB10 NDUFB2 NDUFB8 NDUFB9 NDUFS3 NDUFV1 NDUFV3 NEK2 NEK6 NELFCD NELFE NF2 NFE2L1 NFKB1 NFKB2 NFKBIA NFKBIE NFRKB NFYA NGLY1 NIBAN1 NIN NIPA2 NIPBL NLRP2 NME1 NME1-NME2 NME2 NME4 NMI NMNAT1 NMRAL1 NMT1 NOB1 NOL11 NOLC1 NOP2 NOP56 NOP58 NPEPPS NPM1 NRDC NSA2 NSD2 NSUN2 NSUN4 NT5C3B NT5DC2 NTPCR NUB1 NUCLEOLIN NUDCD1 NUDT2 NUF2 NUMA1 NUMB NUP210 NUP42 NUP85 NUP88 OAS1 OAS2 ODC1 ODF2 OGA OGDH OPA1 OS9 OXA1L P3H1 P4HB PABPC1 PABPC4 PACS1 PAICS PANK2 PANK3 PARD3 PARD6G PARP1 PARP14 PARP4 PARP9 PASK PATL1 PAX5 PCBP2 PCCA PCCB PCIF1 PCM1 PDAP1 PDCD11 PDCD4 PDCD6IP PDIA6 PDLIM1 PDS5A PEX6 PFDN4 PFDN5 PFKL PFKP PGAM5 PGAP6 PGD PGM1 PHB1 PHF3 PHF5A PHGDH PHPT1 PHTF1 PIGR PIK3AP1 PIK3CD PIK3R6 PIP5K1A PIP5K1C PJA2 PKM PKN1 PLA2G4A PLAAT2 PLAGL2 PLCG2 PLEKHM2 PLIN3 PLXNB2 PMPCB PMVK PNN PNO1 PNP POC5 POLDIP3 POLE POLR1B POLR1D POLR2A POLR2B POLR2E POLR3C POM121C POP5 POR PPAN PPCDC PPIA PPID PPIE PPM1F PPP1CA PPP1R18 PPP1R21 PPP1R7 PPP1R9B PPP2R1A PPP2R5E PPWD1 PRDX1 PRDX2 PRDX3 PRELID1 PREP PREPL PREX1 PRKCB PRKCD PRKCSH PRKDC PRMT1 PRPF39 PRPF6 PRPF8 PRR11 PRR18 PRRC1 PRRC2A PRRC2C PSAP PSEN1 PSIP1 PSMA2 PSMB4 PSMB5 PSMB7 PSMB8 PSMC2 PSMC5 PSMD1 PSMD2 PSMD4 PSMD7 PSME1 PSME2 PTBP1 PTGES2 PTK2B PTMA PTPN11 PTPN2 PTPN6 PUM2 PUM3 PYCR1 QARS1 QRICH1 R3HDM1 R3HDM4 RAB11A RAB5B RABEP1 RABGAP1L RAC2 RACGAP1 RACK1 RAD21 RAD23B RAD50 RAD54B RALB RAN RANBP1 RANGRF RARS1 RARS2 RB1 RBCK1 RBL2 RBM14-RBM4 RBM17 RBM4 RBM8A RCN1 RECQL RELT RERE RFC2 RFC3 RFTN1 RFXANK RGS19 RIC8A RIF1 RNASEK RNF10 RNF114 RNF19A RNF20 RNF213 RNF25 RNF40 RNH1 RNPEP RNPS1 RPAIN RPN2 RPS10-NUDT3 RRAGC RTCB RUBCN RUVBL2 RXYLT1 S100A11 SAE1 SAFB SAMD10 SAMSN1 SARAF SARS1 SBF1 SCARB1 SCD SCIMP SCRIB SDF4 SDHA SDHB SEC13 SEC23B SEC24C SEC24D SEC62 SEL1L3 SELENOF SELENOT SELL SEMA4A SEMA4D SEMA7A SEPHS1 SEPTIN2 SEPTIN9 SERF2 SERP1 SERPINB1 SERPINB10 SERPINB8 SESN2 SET SETD1A SF1 SF3A1 SF3B1 SF3B2 SF3B3 SFSWAP SH2B3 SH2D2A SH3BP2 SHMT2 SHOC2 SIPA1 SIPA1L1 SIPA1L3 SIT1 SKA2 SKAP1 SKIC3 SLAMF1 SLAMF7 SLC17A5 SLC1A5 SLC25A3 SLC25A32 SLC25A39 SLC29A1 SLC38A2 SLC39A8 SLC44A1 SLC4A2 SLC71A2 SLC75A1 SLC7A1 SLFN5 SLTM SMAD3 SMAP1 SMARCA5 SMARCB1 SMARCC1 SMARCD1 SMARCD2 SMARCE1 SMC3 SMC5 SMDT1 SMG1 SMG5 SMIM30 SMNDC1 SND1 SNRNP200 SNRPB SNRPD3 SNX17 SNX25 SNX4 SNX8 SON SORL1 SP100 SP110 SP140 SPATA20 SPATC1L SPECC1L SPTAN1 SPTBN1 SQOR SRA1 SRD5A3 SREBF2 SRM SRP14 SRP72 SRPK2 SRRT SRSF3 SRSF5 SRSF7 SSB SSBP1 SSR1 SSR2 SSRP1 ST13 ST6GALNAC4 STAG1 STAT2 STAU1 STING1 STIP1 STK10 STK24 STK38 STK38L STK40 STMN1 STMP1 STRBP STT3A STX7 STYXL1 SUGP2 SUMF2 SUPT16H SUPT5H SUPT7L SWAP70 SYF2 SYMPK SYNCRIP SYNE2 SYNE3 SYNGR1 SYNGR2 SYTL3 SYVN1 TAB1 TACC1 TAF10 TAF2 TAGLN2 TAOK3 TAP1 TAPBPL TARDBP TARS1 TAX1BP1 TBC1D3C TBC1D4 TBC1D5 TCERG1 TCOF1 TDRD3 TEC TEFM TENT2 TENT4A TEP1 TES TEX10 TFG TFIP11 TFRC TGFB1 TGFBRAP1 TGIF2-RAB5IF TGM5 THOC3 THRAP3 TIMELESS TIMM22 TJP2 TKT TLN1 TMA16 TMED9 TMEM106A TMEM131L TMEM156 TMEM248 TMEM39B TMF1 TNFAIP1 TNFRSF8 TNIP1 TNIP2 TNPO1 TOMM34 TONSL TOP1 TOP2A TOP2B TOPBP1 TOX2 TPM3 TPM4 TPR TPT1 TPX2 TRA2B TRABD TRAF3 TRAF7 TRAM1 TRAP1 TRAPPC1 TRAPPC2L TRIM28 TRIM6-TRIM34 TRIP12 TRIP6 TSG101 TSLIG2 TSLIG3B TSR1 TTC17 TTC27 TTC32 TTC7A TTF1 TUBA1B TUBG2 TUBGCP2 TXN2 TXNL1 TYMP U2SURP UAP1L1 UBA2 UBA3 UBC UBE2D3 UBE2J1 UBE3C UBL5 UBL7 UBP1 UBQLN1 UBR5 UBTF UCKL1 UCP2 UGT2B17 UHRF2 UMAD1 UMPS UPF2 UQCRB UQCRC1 UQCRC2 URB2 USO1 USP1 USP15 USP18 USP22 USP36 USP4 USP7 USP8 UTP18 VARS2 VCP VDAC1 VEGFB VIM VIRMA VPS11 VPS13C VPS26A VPS35 VPS51 VPS72 VRK2 WAC WARS1 WASF2 WASHC1 WASHC2C WASHC4 WASHC5 WBP2 WDFY1 WDFY4 WDHD1 WDR1 WDR18 WDR33 WDR36 WDR4 WDR76 WDR91 WHAMM XAB2 XPO1 XPO4 XPO6 XRCC3 XRCC5 XRCC6 YARS1 YBEY YBX3 YME1L1 YTHDF3 YWHAB YWHAE YWHAZ ZC3H7A ZC3H7B ZC3HAV1 ZFAND2A ZFAT ZFYVE26 ZHX1-C8orf76 ZNF326 ZNF384 ZNF598 ZNF672
Column: supp_071654.119_Supplemental_File_S4.xlsx-GeneAllcircRNAAllcircQTL-All_ecircRNAs_defined_for_1359_genes_All_circQTLs_are_reported_for_each_ecircRNA
Caption: Supplemental Material

Paper: PMC6859849
